Paper: PMC12682942
Gene lists read by software from the paper's tables and supplementary files (Rummagene). Names were converted to human gene symbols, whatever the organism studied; row order is not kept.

Column: ANA-98-1380.nxml-TABLE_1-Medium_Secretion
Genes (5): CXCL12 LIF CXCL1 TNFSF10 CCL4
